Paper: PMC10313818
Gene lists read by software from the paper's tables and supplementary files (Rummagene). Names were converted to human gene symbols, whatever the organism studied; row order is not kept.

Column: 41467_2023_39485_MOESM4_ESM.xlsx-Figure_3a-3b-Unnamed_1
Genes (68): FASTKD1 COX7C TUFM MTSS1 ECHDC3 AARS2 MTFP1 RMND1 ATP5MF-PTCD1 GFM1 GTPBP6 GARS1 SLC25A19 PCCA TIMM8B TRIT1 SPRYD4 SNAP29 POLQ GUF1 SFXN4 ADCK1 BID PYURF MTG2 UQCRH NSUN2 BCL2 LIG3 PICK1 DHX30 TOMM7 FASTKD4 DNM1L SDHAF4 TRAP1 METTL8 ALDH5A1 NOCT PIF1 OXNAD1 SLC25A4 DECR1 SETD9 FPGS AGPAT5 MTHFD2 MICU3 OGG1 FUNDC2 CEP89 DHTKD1 FTMT TXNRD1 GFM2 NDUFV3 GPAM MOCS1 FOXRED1 MTRF1L OSGEPL1 LAP3 CPS1 MCU MRPS16 APOO HSPD1 CYB5B

Column: 41467_2023_39485_MOESM4_ESM.xlsx-Figure_3a-3b-Unnamed_2; 41467_2023_39485_MOESM4_ESM.xlsx-Supplementary_Figure_13c-Unnamed_5
Genes (128): MRPL9 FTMT PMPCA GUF1 STOM DHTKD1 VDAC3 SDHB MACROD1 SLC25A31 FUNDC2 ACACA ATP5F1A GFM1 SETD9 NDUFB3 SAMM50 DECR1 NDUFS4 GFM2 LAP3 CEP89 SPRYD4 LONP1 GLUD2 OSGEPL1 OXNAD1 DLAT OGG1 UQCRB UQCR10 FASTKD1 SNAP29 AARS2 ACAD10 TXNRD1 SLC25A4 HIBADH MTERF2 NDUFV3 HSPE1 VDAC1 RMND1 COX7C FASTKD4 DHX30 ALDH3A2 MTIF2 MRPS22 PICK1 TUFM MTFP1 ATP5F1E HSD17B8 FOXRED1 SLC25A6 NDUFS5 HSPD1 SLC30A9 CPS1 SDHAF4 MTRFR SLC25A12 NOCT ADCK1 MICU3 ECHDC3 COXFA4 BCL2 COQ4 POLG MCAT ATPAF1 TOMM70 MTHFD2 MOCS1 NSUN2 POLQ MTCH2 LRPPRC MRPL22 ATP5MF-PTCD1 ETHE1 MTRF1L TRIT1 SND1 FASTKD5 NAXD TIMM10B IDH3G ATP5PB TIMM8B ATAD3B PDHA1 GTPBP6 VARS2 ATP5PD MCU GARS1 BID SLC25A19 SLC25A5 AGPAT5 MTG2 TRAP1 PHB1 MRPS16 GPAM MRPL53 TOMM7 SFXN4 FPGS PCCA LIG3 HSPA9 METTL8 ALDH5A1 PYURF UQCRH ATPAF2 APOO PIF1 CYB5B PRDX6 ATP5PO DNM1L UQCRFS1 FASTKD3

Column: 41467_2023_39485_MOESM4_ESM.xlsx-Suppl_Figure_11a_11b_11c-Unnamed_1
Genes (150): LMAN1 HBB H3-7 PPIB RPL19 BANF1 ILF3 RPL7 ACTG1 PF4 NDUFS1 RACK1 HSPA8 HNRNPH1 SLC3A2 TOP1 H2BC4 TUBB PHB1 CANX KRT1 UQCRFS1 RPL12 PARP1 H3C15 FAU SRSF3 ATP5F1B AK2 SSR4 PDHA1 ARL8B MDH2 NDUFS2 RPL11 DDX18 HYOU1 VTN ACTB ENO1 HNRNPM SQSTM1 PDIA6 HSP90B1 HAX1 PGAM2 MYH9 EIF4A1 NPM1 KRT5 RPLP1 LETM1 RNPS1 GNAO1 RPS5 KRT18 EEF2 HNRNPC SRP14 SUMF2 HSPB1 RPL13A ANXA2 RPS24 RPL6 HNRNPA2B1 TOMM6 RPL14 GAPDH ALDOA H1-2 RPSA PKM RPL8 PRDX4 PDIA3 RPS16 SYNCRIP EEF1G SCAMP3 PRSS1 DDX39A YBX1 LAMTOR3 ERP29 FBL SERPINH1 SNRPD3 HNRNPU TUBB4B H2AC6 ALPP CKAP4 SPTBN1 TMX1 RHOG RPL15 HSP90AB1 HSPA5 ERP44 HNRNPK RPN1 PPIA MPDU1 RPL28 PLP2 RPL13 CD44 RPL18 NDUFS6 PSMD11 NEFM GANAB RPS14 HSPD1 APOE HSD17B4 SEC22B APEX1 HLA-C APOA1 P4HB PLEC AMBP TFRC RPS18 SEC61G MFF VCP TMEM43 KRT7 MT-CO2 RPL9 PHB2 PRKCSH SUCLA2 ITIH3 ATP5F1A H4C1 EDF1 KRT17 GAPDHS TUBA1C COLGALT1 RRBP1 SFPQ SPCS2 TXNDC5 VIM NUCLEOLIN

Column: 41467_2023_39485_MOESM4_ESM.xlsx-Suppl_Figure_11a_11b_11c-Unnamed_2
Genes (199): GANAB KRT1 VASP AMBP VTN H4C1 CYB5B SPTBN1 RPSA ENO1 RPL10A SRSF3 PPIA ITIH3 RPL18 G3BP1 MPDU1 PKM H3-3B VIM NONO RPS18 NPM1 CD44 SCAMP3 RPS12 SNRPD3 VDAC1 VAT1 APEX1 RPS3A PPIB HSP90AB1 HLA-C RPL8 RHOG HSP90B1 RPL19 RPS29 SEC61G DDX39A RPL27 SRP14 EEF1D RPL30 TXNDC5 SQSTM1 RPL10 RHEB CALR CNIH4 HNRNPH1 RPS5 RPLP2 FUS RRM1 S100A10 ARL6IP5 RPL13A BANF1 RACK1 HSPA5 KRT17 RPS10 RPLP0 NUCLEOLIN RPS13 HNRNPA2B1 PDIA6 FBL KRT8 HNRNPU ACTG1 RPL35A RPS3 H2BC4 RPL32 RPL23 HSPA8 RPN1 M6PR RPS17 AHSA1 PLEC HSPD1 TMED10 SERPINH1 MT-CO2 RPS15A RAB6A HSPB1 TUBA1C PDIA3 RPL35 ALPP SNRPG ATP5F1B TUBB4B RPL7A HNRNPC H3C15 RPL12 RPL4 DAD1 RPL36 PCBP2 HSD17B4 RPS20 ITGB1 APOA1 RPLP1 RPL7 SPCS2 RPL15 EIF3F RPL14 H3C1 RRBP1 ERGIC1 RPN2 LCT COLGALT1 RPL13 TUBB RPS9 ISG15 MYL12A RPL6 HNRNPK KRT7 PTBP1 TUBB8 XRCC6 RAB7A ALDOA RPS24 EIF4A1 HYOU1 SLC3A2 RPS14 RPL27A RPL22 KRT18 CKB RPS16 ACTB RPL28 RPS19 PARP1 GNAO1 PRKCSH CNPY2 ILF3 RPL9 CRIP1 RPL38 SUMF2 HBB CCT2 ANXA2 RPL17 APOE RPS6 RPL11 RPS4X VCP RPS7 ATP5F1A H2AC6 TUBA1B HNRNPA1 PHGDH SSR4 YBX1 TFRC C4A RPL31 MYH9 EEF1G CANX RAN BSG EEF2 CKAP4 P4HB PRDX4 FAU ACTC1 TMX1 RPL3 PLP2 LMAN1 SAR1A RHOC RPS25 PCBP1 GAPDH H1-2 HNRNPM

Column: 41467_2023_39485_MOESM4_ESM.xlsx-Suppl_Figure_12a_12b_12c-Unnamed_1
Genes (44): HSPD1 NDUFA5 RHOT1 SND1 TOMM70 POLB CHCHD1 SLC25A6 MRPL48 NUDT13 MGST1 APOO ACAD11 HSPE1 ACSF3 MRPS7 SLC25A3 HSPA9 CYB5R3 PRDX6 ATP23 TOMM20 ACSL6 OSGEPL1 OXCT1 TRUB2 PISD DLAT ACOT7 NDUFB4 CPS1 SHMT2 ATP5F1A ACLY PHB1 ATP5PO MTFR1 PARL APEX1 ATP5ME UNG MTHFD1L SLC25A5 ACSL1

Column: 41467_2023_39485_MOESM4_ESM.xlsx-Suppl_Figure_12a_12b_12c-Unnamed_2
Genes (55): CPS1 GARS1 SDHA HSPD1 CYCS TRUB2 CKMT2 UQCRC2 CYB5R3 POLB ISCU LIG3 ATP5PO CISD1 APEX1 HADHA LONP1 FASTKD2 PHB2 NNT ATP5PB DHRS7B LRPPRC SLC25A13 HSPE1 VDAC1 GOT2 COX4I1 SLC25A5 HSD17B10 NDUFV1 SQOR VPS13D MDH2 MTX3 ATP5F1C VDAC3 ATAD3B AGXT RHOT1 ATP5MJ FAM162A SLC25A12 WARS2 HSPA9 PHB1 ATP5F1B MSRA ATAD3A ATP5F1A PLGRKT DLAT CHCHD3 TOMM70 ACADVL

Column: 41467_2023_39485_MOESM4_ESM.xlsx-Suppl_Figure_12a_12b_12c-Unnamed_3
Genes (63): MSRA NUDT19 ATAD3A FAM162A NDUFV1 SLC25A13 ATP5PB COX7B TRUB2 ATP5F1C ISCU ATP5F1B POLB SDHA CYB5R3 DLAT VDAC3 VDAC1 HSPD1 ATP5PO RHOT1 SLC25A4 DHRS7B HSPE1 ACADVL NNT CPS1 SLC25A5 THEM4 TOMM70 SQOR AGXT APEX1 ATP5MJ ATP5F1A UQCRC2 HSD17B10 PHB1 PHB2 UNG PLPBP HSPA9 CYCS SLC25A6 GOT2 MDH2 CHCHD3 SAMM50 CKMT2 GATB MTERF4 VPS13D WARS2 CISD1 LRPPRC COX4I1 LIG3 HADHA ATAD3B MTX3 ATP5PD TRAP1 LONP1

Column: 41467_2023_39485_MOESM4_ESM.xlsx-Suppl_Figure_12a_12b_12c-Unnamed_4
Genes (49): TOMM70 MTERF4 ACADVL MDH2 SLC25A5 GFM1 METTL5 COX7B UNG SLC25A12 FASTKD2 ETHE1 PLGRKT DIABLO NNT ATP5F1B TRUB2 ATP5PD PHB1 GARS1 OGDH SAMM50 GOT2 ATP5F1A CISD1 DHX30 SDHA MTHFD2 ALDH1L1 HSPD1 GLUD1 ATP5F1C ATAD3B ATP5PO PCK2 SLC25A6 CPS1 HSD17B10 HSPA9 SHMT2 RHOT1 CYCS FH MRPL12 HSPE1 THEM4 PPIF CYB5R3 MGST1

Column: 41467_2023_39485_MOESM4_ESM.xlsx-Suppl_Figure_12a_12b_12c-Unnamed_5
Genes (40): MRPL12 NNT SDHA ATP5F1A GLUD1 MRPL47 TRAP1 TOMM70 PHB2 TRUB2 HSD17B10 ATP5F1C RHOT1 MCCC2 SHMT2 IDE GFM1 ACADVL HSPE1 OGDH METTL5 ACACA ATP5F1B CYCS SLC25A5 MTHFD2 CISD1 PPIF CPS1 HSPD1 OGDHL HSPA9 PCK2 DIABLO MGST1 FH GOT2 MDH2 ATP5PO CYB5R3

Column: 41467_2023_39485_MOESM4_ESM.xlsx-Suppl_Figure_12a_12b_12c-Unnamed_6
Genes (7): OGDHL HSPD1 HSPA9 PHB2 ALDH1L1 IDE ACACA

Column: 41467_2023_39485_MOESM4_ESM.xlsx-Suppl_Figure_12a_12b_12c-Unnamed_7
Genes (8): MRPL47 OGDH DHX30 TRAP1 MCCC2 HSPD1 ETHE1 PHB1

Column: 41467_2023_39485_MOESM4_ESM.xlsx-Supplementary_Figure_13c-Unnamed_1
Genes (115): BNIP3L COX7A2 BCKDHB VDAC1 COX7C SLC25A13 MDH2 MICU1 NGRN ALAS2 NDUFA6 TUFM TACO1 ACADM ACADL GLUD1 COQ2 MCUR1 MRPL3 CYB5R3 HSD17B4 COX6B1 NNT SLC25A6 BCO2 SDHA OGDH COX17 TOMM20 NDUFV3 LONP1 COASY PICK1 HSPD1 TDRKH YARS2 COX5B LETM1 FAM162A MGST1 PDP1 ACADVL NDUFC1 PDSS1 ATP5PF DNAJC15 ATP5F1D DMGDH SPIRE1 PRDX3 ACSM4 ATP5PB MRPS18A VDAC2 AGMAT MTHFD2L MRPS18B SLC25A4 MRPL42 HSDL2 ATP5F1A MTIF2 IBA57 IDH3G HADHA DLAT FASTKD2 NAXD ACLY PHB2 ATP5MF TRAP1 ENDOG ATP5F1B AKR7A2 ATP5PD MRPL28 PRDX6 MTHFD1L CPS1 ACACB GLDC HARS2 MRPL46 PMPCB UQCRFS1 DECR1 SIRT3 HINT1 PCCA CYC1 LRPPRC IMMT COQ3 SDHC ATP5F1C SLC25A5 GLS2 TIMM8B OSBPL1A ATAD3A OGDHL MTIF3 GUF1 OCIAD1 ADCY10 ALDH4A1 RHOT1 BCL2L13 BPHL NDUFAB1 TRMT5 GLRX2 UQCRC2 TOMM40
